Source: Rummagene, which extracts columns of genes from supplementary tables. Genes are given as human symbols even where the study used another organism, and not in the table's order.

Genes (516): CIMAP1B DOCK8 EIF3L ASGR1 RPL4 GRK2 UTRN S100A4 TRIB1 IL10RA RPS3A EIF3F RPL27 CELF2 RBM3 FPR1 MAP3K1 RPLP1 RIN3 CD302 RPS7 CD37 SMCHD1 PLAC8 RPL34 OSM UQCRC1 DUSP2 CSRNP1 CHD1 LIMD2 ASAP1 SSH2 RPL13A RGS18 FGR LAMTOR4 TET2 ICAM3 TSPO PCBP1 SERPINB1 CRTAP PTEN CSGALNACT2 POLE4 LYZ RPL11 DAZAP2 SLA COX4I1 FGD4 RPL23A SRGN EEF1D CUEDC2 YBX3 DRAM2 ATP5MJ TLE4 RHOB RPS15A FLNA CNPY3 TMT1A C9orf72 EGR1 DPYD IRS2 UBA52 RPS24 TNFAIP3 XBP1 GIMAP7 ERGIC1 DNAJA2 KDM6B H3-3B ZBED11 CD93 IFI30 TRABD RPS26 FKBP1A HMGB2 ARRB2 PFDN4 IFITM3 SEC31A NFE2L2 CYTIP NAMPT H3-3A NR4A2 ADA2 MAT2A C12orf57 DUSP1 AHCYL1 PTP4A2 ATP1B3 TOMM7 STMP1 DICER1 HDGF CCNL1 CORO1A NUDT16 USP3 RPL3 TLR4 ACAP2 TMEM183A CSTA CD300E TES MSRB2 TMPO STT3B NUMB MT-CO3 SH3BGRL RXRA PELI1 CLEC12A GMFG PTPRC TMEM167A RASSF5 RPL38 WSB1 FOSL2 METTL9 CYRIA RPL21 FRG1 SLC11A1 TMA7 RPL30 RACK1 IFITM2 PPP1CB KLF4 RPS14 MT-CO2 U2SURP KLF2 RPL37A CST3 UBE2R2 GCA IRAK3 EIF3K TIAL1 NUP214 CFP CALM2 CSF3R RPL35A LST1 MSN APLP2 RCSD1 SH3BGRL3 CDKN1B MEF2C ANXA1 TGIF1 RSL24D1 FOSB HNRNPA1 VMP1 RPL7A ATP5F1E ADGRE5 CDA HACD4 RPL37 NLRP3 MCL1 CACUL1 S100A9 CYBB P2RY13 LSM6 PRMT9 NCF2 AZI2 SLC2A3 SERP1 CTSS HRH2 RPS27 RPS10 RPL5 MTPN RPS2 ANKRD44 WARS1 CLEC7A DDX21 METTL26 CD36 CPVL NOSIP TMBIM4 NFIL3 THBS1 RPL18A SLC7A7 MNDA PLBD1 S100A6 ZDHHC20 CASP1 PNRC1 POU2F2 USP15 CD48 BACH1 S100A8 XRN2 PAFAH1B2 MEGF9 RPS18 RTF1 FAAP20 TNFSF13B GLIPR1 PRCP BLVRB AGTRAP RPL29 SRSF5 RPL26 RPL41 MT-ND3 MT-CO1 EIF3E SPTLC2 RPL14 EVI2A TPR RPL18 ENTPD1 AIF1 AP3S1 CAST RPL12 EIF3H SP100 RPS4Y1 DUSP6 ARL5B NAAA ABRACL NOP53 ELOB SMAP2 TPT1 DDX17 MT-ND1 FYB1 RPLP2 HNRNPU CDKN1A MT-CYB MGST1 AP1S2 RPS21 COMMD6 PYCARD SAMSN1 STXBP2 EEF1A1 MYO1G TNFRSF1B HSD17B11 SYF2 C19orf38 FGL2 MX2 SLC25A6 UQCRB POLR3GL RPS25 PABPC1 RASSF2 CMTM6 CCND3 EMP3 ABHD5 ATP5F1D JUNB TXNIP NFKBIZ LYST SERPINA1 DDX5 RAD21 PRKCB RNF149 CXCR4 CCAR1 RPL10A CD55 DENND10 DDX3X MYO1F CNIH1 GPSM3 PPP2R3C CAPN2 LRRFIP1 RPL23 TMOD3 PILRA EIF3M BCAS2 ZFP36 DYNLT1 YWHAB VAPA ACSL3 CLEC4E JAML PRKCSH EVI2B RASSF3 MT-ND2 FCAR RIPOR2 ELF1 LILRA5 TUT7 LGALS2 LILRB2 ZEB2 ARHGAP26 S100A12 HBEGF RPS8 COTL1 SELL FES RILPL2 PABPN1 RNF144B FXYD5 PRELID1 RPS12 WASF2 MBNL1 LCP1 CCNI GLIPR2 PSMB9 MPEG1 VAMP5 RPL39 ACTR2 NDUFB1 NR4A1 RPL27A BRD4 UHMK1 STX11 GTF2I EIF4B RPL31 RPL7 EIF1 PCBP2 NOTCH2 AIP CCNY RBP7 BTG1 RPL22 LRRK2 MIDN MIS18BP1 ERICH1 C5AR1 RPL36A VSIR CD52 DHX15 PGLS KPNA4 KCTD12 OAZ1 GNAQ RPS11 BTG2 ATP5MC2 PARL CEBPD RPS6 FPR2 BBX APOBEC3A RPL35 RGS2 HNRNPA2B1 IQGAP1 YPEL3 PFDN5 GOLGA7 RPL32 TUBA1A CCDC69 POLR1D TKT LTA4H TAF12 RPS15 MFF HSD17B10 MXD1 NDUFS4 TRIR MARCHF1 HCST C1orf162 TMEM205 SAMHD1 NFKBIA RPS3 TSC22D3 ACSL1 TM2D1 CPPED1 BTF3 MAP3K8 RPL10 CARD16 SORL1 ADGRE2 CFD MYD88 IRF1 TRIM22 RPS28 ZFAND5 GSTP1 GIMAP4 RPS16 EEF2 RPL6 RPL28 CYBA TLR2 RPL15 EREG CEBPB RPL17 CDC42 JMJD1C SMCO4 IDS RPS19 HIPK3 ARL4A CHP1 STK17B RPL13 VCAN RPL36 SAP30 SOCS3 ERGIC3 PTPRE THBD ATP5MG EIF3G CYBC1 CASP4 AHNAK RHOQ SYK RPS27A RPS23 FOS RETN RPL9 ADAM17 WAS RPS4X CEP350 IER2 FCN1 JUND FKBP5 RPS13 SCIMP LILRA2 ZFP36L2 RPS9 RPL19 SEC11A NAP1L1 RPS17 MRPL54 CALCOCO2 HADHB TNFSF10 TYROBP C9orf78 NACA RBBP4 RPL8 NCF1 RPL24 FAU FBXL5
Column: jitc-13-12-s023.xls-Signature-gene

Paper: PMC12716572
